Paper: PMC12890709
Gene lists read by software from the paper's tables and supplementary files (Rummagene). Names were converted to human gene symbols, whatever the organism studied; row order is not kept.

Column: mmc1.docx-1-Gene_symbol
Genes (34): ACTB, ADNP, ANKRD11, CACNA1A, CACNA1C, CAMK2A, CAMK2D, CELF2, CNTNAP2, CYP27A1, DYRK1A, FMR1, FRMPD4, HIVEP2, KANSL1, MEF2C, NAA15, PABPC1, PACS2, POLR3A, PPP2R5D, RIMS2, RORB, SATB1, SETD1A, SGSH, SHANK3, SLC9A6, SLITRK2, TAF1, UNC13A, VPS13B, ZMIZ1, ZNF292

Column: mmc1.docx-4-Gene_chromosomal_region_affected
Genes (63): ANKRD11, ARID1A, ARID1B, ATF4, ATL1, ATL3, ATRX, CADPS, CHD2, CHD7, CHD8, CREBBP, DNMT1, DNMT3A, DNMT3B, EHMT1, EIF2AK3, EP300, EZH2, FAM8A1, HDAC4, HSPA5, KCNN2, KDM5C, KDM6A, KMT2A, KMT2D, LNPK, MECP2, MT-ATP6, MT-CYB, MT-ND5, MT-ND6, NEGR1, NSD1, PDIA3, PHF8, PTEN, RETREG1, RPS6KA3, SEC24B, SEC31A, SEL1L, SETD1A, SETD2, SIL1, SLC2A1, SMARCA2, SMARCA4, SMARCB1, SMARCE1, SYVN1, TMCO1, TMEM147, TMX2, TRAPPC12, TRAPPC6B, TSC1, TSC2, WDR83OS, XBP1, YIPF5, ZBTB24
